Paper: PMC8434727
Source: Rummagene, which extracts columns of genes from supplementary tables. Genes are given as human symbols even where the study used another organism, and not in the table's order.

Column: 12882_2021_2516_MOESM1_ESM.docx-25-
Caption: by the working group in collaboration with a literary search specialist from October 9, 20**1**  Additional file 1:
Genes (19): RPS19, RPS17, RPS27, RPS25, RPS26, RPS21, RPS29, RPS23, RPS24, RPS28, PSMD1, RPS20, RPS16, RPS13, RPS18, HTR1E, FAU, RPS5, RPS15
